Paper: PMC11393548
Gene lists read by software from the paper's tables and supplementary files (Rummagene). Names were converted to human gene symbols, whatever the organism studied; row order is not kept.

Column: mmc1.pdf-0-mRNA
Genes (6): IL10, TNF, AFP, IL6, FBF1, FOXA2
